Source: Rummagene, which extracts columns of genes from supplementary tables. Genes are given as human symbols even where the study used another organism, and not in the table's order.

Genes (8): CCR1 CCR2 CCR4 CCR5 CCR6 CCR7 CXCR3 CXCR5
Column: v1.xml-Table_II-Receptor

Paper: PMC5205539
